Paper: PMC7746703 (part 2 of 2)
Source: Rummagene, which extracts columns of genes from supplementary tables. Genes are given as human symbols even where the study used another organism, and not in the table's order.

Column: 42003_2020_1491_MOESM4_ESM.xlsx-Gene_cluster_M1_2_E1_2-E1_genes
Caption: by distinct molecular patterns across somatic mutation, DNA copy number, methylation and GE (Fig. **1**)  Supplementary Data 1
Genes (1461): MAF, RARRES2, ILRUN, EMILIN2, CPZ, FGFR1, JCAD, FSTL3, ADA2, PDE5A, NAB1, PRRX1, MSRB3, CDH3, RAB31, LIPG, DKK3, TOM1, CDH17, SERPINE2, GJB3, PXDN, PRELP, LUM, IDO1, BCAM, KLF6, PTPRZ1, GJB2, IRAK1, PDGFRB, CRYAB, PERP, IGF1R, SHROOM3, IFIT2, ASPM, COL6A1, S100A12, EMP3, APOBEC3A, CNN1, MSR1, PRDX6, PKP2, SOCS3, CD59, LIMS2, MTHFD2, LIMA1, TRIB1, CXCL12, FZD1, RIGI, RAB34, MKI67, MCFD2, LYNX1, STAB1, TIMP1, HMGA2, IMPA2, LCN2, EIF4EBP1, F2R, SERPINB3, CSTA, MYO1B, RNASE1, HLA-DRA, STON2, CLTB, CD209, F13A1, E2F1, HSPA2, EXT2, CDKN1A, CD248, HLA-DRB5, DSG1, CLIC3, HOXB13, WASF2, LRRC32, KIFC3, NUPR1, PNP, FNDC1, GZMB, NFIX, CRISPLD2, CDKN2A, BAG3, CXCL13, SAMHD1, MET, UCHL1, CCT6A, ANGPTL2, TFPI, OAS3, MFGE8, CCDC80, B4GALT5, VCAN, HFE, SPARCL1, IFI30, MARCO, SLC7A1, MALL, B3GNT5, TLN1, APP, FABP5, STC1, LGALS7, RACGAP1, DENND2B, MPEG1, DUSP1, VSTM2L, SYNE2, TUBB3, SOD2, IRF8, C1QB, SAMD9, ACKR1, CAV2, CIITA, UBE2L6, DEPP1, FXYD5, SERPINB7, GLG1, TCF4, BIRC5, GPRC5A, PHLDB2, RRAD, IGF2R, C1QA, CTDSP2, YWHAH, CCL2, AHNAK2, TPX2, C7, UBE2C, HIPK2, GSN, IFI44, TIMP3, ASPN, F3, LAP3, G0S2, CKS2, FOXM1, OXCT1, HLA-A, SHC1, GZMA, CR2, TNXB, HBA2, CALD1, FBLN2, MS4A6A, DUSP7, SERPING1, MAGEA3, CILP, POGLUT3, BNC1, CD99L2, KRT1, IRF9, PHF19, GPC4, IFIT3, ITGA7, SGK1, CAB39, LMCD1, LMOD1, NXN, RND3, SPON1, TACC3, COL1A1, COL7A1, NCS1, SPINK5, CASP4, TNFSF10, RDX, MCM6, TPM4, HIF1A, CXCL14, ODC1, KRT6B, SMOC2, NLRP2, ASCC3, IGFL2, BARX2, PKM, ADAM9, GAGE2D, LAPTM4B, JCHAIN, PYGL, P4HA2, BIRC3, NRARP, PPT1, DRAM1, PDGFRA, OLFML2A, NOTUM, UBD, CGB5, ITGA3, ANXA8, NRP2, MAP7D1, HELZ2, BHLHE40, PRC1, CTSC, CCN2, TPD52L1, COMP, SYNPO, GNAI1, THBS2, TSC22D3, CD109, LIMK1, NUSAP1, SPHK1, FLG, CD53, TPM1, RFTN1, GM2A, COL9A3, DCBLD2, POU2AF1, TUBB2A, NRAS, STK17B, PLS3, ANXA5, SPTBN2, KRT5, IL1A, CBX5, ITGAX, POLD2, AGFG1, SNAI2, GNLY, WNT5B, NIBAN1, SP100, PRF1, RAPGEF1, PLAU, SOX9, DBN1, NUMBL, APOL6, ALDH3A2, GALNT6, SH3PXD2B, PSMB9, FSTL1, CKS1B, IRX3, HMOX1, SCEL, TSKU, GNG12, RGS1, NPNT, MTAP, MMP3, LRIG1, PI3, LTBP2, CST1, ACTN1, CXCL1, MFAP2, PRDX4, KIFC1, KITLG, SLC3A2, FMNL1, GADD45B, LAMB2, SOD3, LAMP3, RHOD, PPP4R1, PTMS, NPC1, ADH7, PRMT5, LCP1, GBP4, PFKP, C1QTNF6, APOE, HLA-F, FKBP5, CA2, CADM3, PHLDA1, NREP, COL1A2, PALLD, ANO1, KLHL21, P3H1, COL5A2, DSC3, RGS2, SYNPO2, FOSL1, SLAMF7, YBX3, MAGED4B, MYO10, SERPINB2, MAP4K4, LAMC1, ARHGAP29, NCAPD2, SLC2A1, PDLIM4, SELENOM, KRT16, MYH10, IFIH1, FHL1, LAMP2, CRIP1, APBB1IP, MFAP4, FXYD6, VAV2, OLFML2B, PAM, RNF19B, TSPAN9, ITPR3, NKD1, CFB, LRP10, PRSS12, ATP1A2, SCRN1, TPSB2, SEC23A, STEAP4, IL33, S100A3, KRT86, ENAH, DDX60L, SRGN, PML, KRT24, NRP1, SLC43A3, CAT, UPP1, TOP2A, DCHS1, DIAPH1, ENTPD1, TRIO, SUSD6, MYO1E, DST, HR, ENPP1, DSE, ANXA8L1, CXCL16, TM4SF1, TRIP13, KRT6A, AGRN, CCT5, SULF2, CTSB, CD44, SERPINB1, MSH6, ITGA11, PARP12, COL5A3, VIM, BAK1, MAP3K20, SRXN1, HCK, KLK10, LPCAT2, MMP13, S100A7, DKK1, FOXK1, PLCG2, TAP1, RAB38, SVIL, ACTR3, COL4A2, VCAM1, CAD, PIK3R1, EMILIN1, STIM1, ANXA2, HLA-DRB1, FLNA, MICAL2, DTX3L, PAQR4, CD93, FBXW5, NR3C1, NLRP7, TRIM22, LMO7, CYP1B1, RNF144B, CDSN, PNRC1, ASAP1, S100A2, CPA4, TUBA1A, CD74, CYP24A1, GGH, RNF145, CCNB2, CASP1, PLXNB3, PLK1, LY6D, LAMC2, MMP1, NINJ1, ALDH1A1, ACTA2, ANTXR2, EFHD1, ELOVL5, MCM2, ISG20, USP14, GNB4, CLSTN1, ITGA6, CAVIN1, LSP1, TNFRSF6B, TUBA1C, ABCA4, GLIPR1, CNTN1, KRT15, NOTCH1, PHPT1, THY1, FCGR2A, CDK5RAP2, FILIP1L, GRHPR, AXL, SLC38A5, DSG2, SAT1, SERPINA1, ISG15, DPYSL2, CENPF, IPO7, RASD1, FEZ1, A2ML1, PSMD2, DPP4, RAB3D, RCN3, KRT6C, DEGS1, PTGS1, ENTPD8, CYRIB, RRM1, FYB1, CHRDL2, VASN, DEK, COL4A1, ADCY3, TNC, FMO3, ALDH7A1, NDST1, ENG, LDHA, RRAS, CALB1, CAV1, SLC2A3, KLF10, TSPAN4, SELPLG, HES2, EMP1, DDX21, PLAAT4, ADM, HSPA6, SPRR2E, HMGA1, NEB, AGTRAP, NCOR2, B2M, CXCL10, AMOTL2, SLC15A3, AIM2, DCN, FCER1G, PSMB7, ACTB, CSRP1, CPM, EGLN3, TFDP1, SORBS3, GCNT3, SH3TC1, DUSP5, SERPINA3, TGFB1I1, MCL1, F2RL1, PSME2, FADS2, NCOA7, KRT38, CFI, GREM1, SCARB1, PSMC3, COL5A1, TUBA4A, COL17A1, SPOCK2, DAB2, CD163, AP3S1, S100A7A, SAA1, PKIG, S1PR3, CERCAM, PTPN1, RALB, JAM3, PIP4K2A, ECM1, CEBPB, DSG3, LITAF, CD40, LIPA, PTPRCAP, PTPRC, OSMR, PSIP1, SCARA3, AREG, ENO1, APOL3, PYGB, CST6, KLF4, C3, TNFRSF19, SYNC, SLC34A2, EPSTI1, FOS, PER1, ITPRIP, GOLIM4, BMP4, S100A10, CLEC2B, C12orf75, MXRA8, ERC1, NCAM1, SLC16A1, ANXA1, SLCO2A1, MSLN, NUP188, ENDOD1, MDFI, MYBPH, HLA-E, MUC6, PLOD1, KLK7, GPSM2, RRM2, NID2, ANPEP, WNT5A, GPR153, CA12, FERMT2, VAMP5, PLK2, TGFBI, MMP7, KRT4, FNBP1, ECT2, LMNB1, CD4, STAT1, LOX, PTPN12, OLR1, PPP1R18, CNFN, TCIM, LIF, CTSZ, KRT31, HSPB6, TMSB10, ATP11A, JAK2, LRIG3, CXCL11, EREG, MLLT11, ANXA3, TCF19, STAT3, PMEPA1, AIF1, ANTXR1, ICAM1, COL14A1, OSGIN1, EHD2, LOXL4, CCL18, BGN, ANLN, LAMA3, PRKDC, LYZ, COPRS, CLIP3, HMGB2, CSPG4, FKBP10, STRA6, TUBB2B, EPHB4, TNIP1, SURF4, CD47, ALDH2, CD177, FBLN5, IRAG1, NTRK2, MS4A7, CFH, GMFG, CORO1C, MFRP, HSPA5, NIBAN2, BASP1, HSPB7, SDCBP, PCDHGC3, HLA-DPB1, PLIN3, BMP1, COTL1, IFITM2, NAV1, RHOF, GFPT2, AP2S1, HSPB1, YAP1, TMEM45A, INSIG1, HLA-B, IL13RA2, MARVELD1, S100A9, ARHGEF4, GPNMB, ADAMTSL4, NRCAM, PSAT1, EHD1, ANKH, ETS1, TRIM47, EXT1, ITPRID2, PDZK1IP1, TEAD2, TRPV2, ITGB4, RASSF4, CLCA2, KLK8, CKAP2, SMAP2, ABCA1, TAPBP, CCL21, ACTC1, TARS1, FAT2, PLTP, DSC2, NNMT, AHNAK, MYLK, CXCL6, COLGALT1, HLA-DQA1, STRAP, TGM1, TMEM119, SMC4, WWC3, BLCAP, PRUNE2, EGFR, HBB, SLC1A3, MXRA5, TPBG, XAGE1B, MYBL2, MMP14, P3H4, CASP14, KPNA3, COL12A1, STOM, BNIP3, ME1, CTPS1, CEMIP, ATL2, SMC1A, SBNO2, MYO18A, POLE3, TFAP2A, NES, SERPINB9, PROCR, TUBB6, LTBP1, FABP4, CDC20, SQOR, GADD45A, DLX3, SAA2, MOB3A, CMTM3, KRT14, C6orf15, PTX3, IL20RB, CYBRD1, OPTN, VCL, CHPF, WARS1, ANXA6, FCRL5, BACE2, ATF3, HCAR2, MCM4, ACO1, MGLL, MAOB, ZYX, HLA-DQA2, TNS1, MMP2, GBP1, SPSB1, H2AC6, HTATIP2, ATP8B2, ITGAM, HLA-C, P3H3, DUSP3, COL16A1, SFRP1, KRT81, LBH, HLA-DMB, CXCR4, DNAJA1, GPX3, FLNC, ITGAV, ITM2A, BTN3A2, SIGLEC5, CSF1, MRC1, MMP12, MAD2L2, SFTPB, ADAMTS4, PARP9, EHBP1L1, CXCL9, CDC25B, RIN2, MT1X, CPXM2, FCGR3A, SH3KBP1, NBL1, COL6A2, DPT, ACP2, TGFA, STMN3, SLC37A2, LAMB3, MMP10, HCLS1, NCKAP1L, IL4R, YARS1, COL15A1, TGFBR2, ELL2, KLK6, CTSK, C2, CD37, CAPN2, ITGB1, PTGS2, BACH1, AADAC, AJUBA, SPRR1B, H4C14, CORO1A, OAF, FEN1, ATP1B3, ADAM12, TGFB1, IFFO2, ANP32B, MT1G, FRMD6, JAG2, MYEOV, EFNB2, PARP14, VSIG10L, SLFN11, DNMT1, ILK, ERAP1, PTGDS, HSPG2, AKAP12, LYVE1, CCM2, GLRX, LDLR, PROSER2, CCN1, AEBP1, LMNB2, TCL1A, CEBPD, GJB6, STK17A, IMPDH1, SPRR2D, KCTD15, KANK2, ARPC1B, IER5, DHRS9, TENM2, RBP1, TMEM132A, SLCO2B1, SECTM1, MAGEA4, MAFB, CNN2, FBN1, APOC1, TYMS, LPIN2, FGL2, TBC1D2, PCOLCE, GLIS2, ADAM17, FTL, CD68, CYP26B1, IGF2BP1, NEURL1B, CPE, CBX2, CCND2, QSER1, A4GALT, STC2, TMEM250, MT2A, APCDD1, ALPP, IGFBP5, CSF2RB, PALM2AKAP2, MAP3K6, COXFA4L3, CDV3, MUC16, FAM20C, IL32, COL8A2, RRBP1, ARPC5L, PDPN, FKBP9, HERC6, LRFN4, GOLM1, RCAN1, PARVA, SAMD9L, PNMA5, FGF19, ERO1A, CES1, KLF13, TXNRD1, MAP1B, SERPINH1, EVL, SLC6A14, TGFBR1, CD83, C4A, CTHRC1, SH3BP4, IER3, RHOC, MYL9, MYH11, CD79B, MACF1, ERAP2, IFI16, GCLM, PSAP, PGF, CA9, TOMM5, OLFML3, SLFN13, LOXL1, SULT2B1, SLC7A8, IRS1, XAF1, GAS1, MAGEA6, LTF, ECE1, MRC2, TRIB3, NGFR, GSTO1, GGT5, SLC12A4, WNT10A, PLEK, NT5E, ALDH3A1, WIF1, FN1, RHOG, SORBS1, CXCL5, H2BC12, NAMPT, RPS6KA4, YWHAQ, HBEGF, YKT6, FBXO2, ACOT7, GNA12, POSTN, FDCSP, IRF1, TYROBP, SCO2, CALML5, LY6E, DPYSL3, GPC1, TFPI2, SLC39A8, PLP2, APLP1, PFKFB3, PLEKHG3, FABP3, PLAUR, DDIT4, MME, CADM1, TP63, KRTDAP, GPAT2, CRMP1, MFSD12, CTSL, RSAD2, GABRP, NHERF1, MOXD1, AFAP1L2, MEST, IL1RAP, CTSV, S100A13, IRF7, SPTSSA, COL6A3, CDKN2B, CYP2S1, FBXO32, CD36, HTRA1, IL13RA1, MX1, RAP2B, KIF2C, MYADM, ATP6V0D1, EGR1, CDK6, CD79A, CTAG1B, CD99, TTC7A, JAG1, SULF1, CYTH1, VOPP1, SFN, PGM1, GLS, CKAP4, ESD, JADE2, PLOD2, EFEMP2, PITX1, TGM2, CDCA5, IL1B, SACK1A, CCT4, PODN, PLXND1, SCGB1A1, PRNP, TIMP2, GMPS, PPIC, ISLR, SPRR2G, FGFBP1, VSIR, LRP1, MAGEA9B, ARHGAP4, SIRPA, IFNGR1, RHCG, SPI1, AXIN2, CPXM1, CDK1, SACK1D, JUN, DBNDD2, FSCN1, CLDN1, PLSCR1, PREX1, GNA15, MCC, LRRC15, XPOT, MSX1, PDLIM7, SPOCK1, SOST, FOSB, RAN, LOXL2, ZCCHC24, SYNM, SERPINB4, CCNB1, TMEM176B, RTKN, AMD1, MXD1, CHI3L1, SLPI, COL11A1, IFI44L, HEG1, HAPLN3, GAGE12D, ATAD2, IFI6, KLF9, MCAM, NELL2, FST, EXTL3, TYMP, TPPP3, PLEC, TRAM2, ALDH1B1, CREB3L1, MXRA7, FOLR1, SPP1, S100A16, STK38L, CKAP5, CX3CL1, IGFBP7, KLHDC7B, ARHGAP45, HLA-DOA, GJA5, BOC, SOX2, MUC4, PGAM1, ST6GAL1, PODXL, DIP2B, SBSN, FERMT3, DSP, VEGFB, NEFL, FOLR2, PIEZO1, ITGA2, SOX15, KRT79, COL18A1, UTRN, PSMB8, HTRA3, SMOC1, VSIG4, ALDOC, S100A8, IFI35, ALDH1A3, LYN, PI16, GASK1B, SLC7A11, SOSTDC1, SPARC, CDH11, PHLDB1, PCDH7, SETD7, PKP1, SLC7A5, DYNC2I2, SPIB, NDRG1, SERPINB5, AKR1B10, COL22A1, ADAM19, KYNU, CD82, CDKN2C, FMOD, GAS6, CCL19, PLEKHO2, PECAM1, ACTG2, PTGIS, G6PD, TAGLN, COL3A1, HLA-DPA1, CCL20, MSN, AMOTL1, HOXB9, SLC16A3, GBP5, CNN3, PRSS23, HLA-DMA, CALU, ABCG2, ATP1A1, MS4A1, FAM3C, CYBB, EMB, ENPP2, KLK5, IARS1, TG, ATP2B4, ARHGAP21, CD22, CLEC11A, SLC1A4, EFEMP1, BCAR1, IFI27, IL6, MGP, NSMF, TAP2, ADGRA2, DUSP10, ATP6V1B2, KRT17, CSF3, SIGLEC1, FAP, SRPX, SERPINB13, CALML3, USP1, PLCH2, ACP5, QKI, HSPA8, SLC39A14, PDIA6, GRAMD1A, PDLIM3, DEFB1, PVR, TXN, MEDAG, TPP1, SIGMAR1, PIM2, COL10A1, CTNNAL1, SLC25A5, CSF3R, PGK1, EPHB2, TRIM16, SPON2, SFRP2, COXFA4L2, ACAA2, ADGRL2, BICD2, LGALS7B, KCTD12, NAV2, EPHB3, OAS2, PTHLH, SERPINF1, CDC42EP1, PTGFRN, PLEKHO1, KPNA2, FADS1, HEXB, C1QC, BIN1, ST6GALNAC2, SFRP4, ITGB5, FBN2, TRPA1, GABRE, TNFRSF1B, MBOAT2, HPCAL1, RELN, NID1, OASL, DCUN1D5, C1QTNF1, SMTN, PMP22, LGALS1, DES, CCDC85B, SERPINE1, CCL5, TPM2, BCAT1, THBS1, LAPTM5, SH3PXD2A, RAC2, CELSR2, TMEM176A, SMS, CSF1R, BST2, PCNA, ASPRV1, S100A14, FYN, KIF20A, DDX60, BCL3, RIPK4, C1S, IQGAP3, MELTF, LRRC8A, TNFAIP3, SEC24D, PCP4, NOTCH2, BAIAP2, SDC2, CXCL8, TRIM14, NTS, ABCG1, UAP1, HLA-DQB1, IBSP, PTTG1, MFAP5, GBP6, L1CAM, ITGA5, CD52, THBD, IGFBP6, ITGB2, IFITM1, G3BP1, TAGLN2, EIF2S1, TK1, SEC61G, CHST2, ADH1B, QPRT, CDCP1, IFIT1, IL2RG, TNFRSF12A, MYC, SDC3, PTK7, LAMA4, CCND3, WIPF1, CBR1, PDLIM5, ROBO1, PTP4A1, P3H2, GALNT2, IFITM3, BCAR3, PPFIBP1, MT1E, ARL4D, LAMA5, SPRR2A, CELSR1, MMP11, IGF2BP2, ARL4C, ARHGAP30, ACAT1, C1R, ZNF532, ALCAM, PLEK2, NLRC5, OAT, CLIC4, FOCAD, MMP9, CD14, FADS3, KDELR3

Column: 42003_2020_1491_MOESM4_ESM.xlsx-Gene_cluster_M1_2_E1_2-E2_genes
Caption: by distinct molecular patterns across somatic mutation, DNA copy number, methylation and GE (Fig. **1**)  Supplementary Data 1
Genes (1143): ACP3, NARF, NUDT4, SLITRK6, MSX2, B3GNT3, DAZ1, ALOX5, SLC25A1, TFF3, NBEAL2, POLR2J3, BTBD3, HMGCS2, PAN2, SYTL2, WBP1, H2AJ, SELENBP1, PNMT, PGAP3, PTPN13, MAN1C1, RAB11FIP4, SPCS1, IVL, CHCHD10, ADGRF1, RNF19A, PIK3R3, ABCD3, ALDH4A1, KIAA1671, PLCE1, TOM1L2, PSD4, TBC1D8, PIK3C2B, TSPO, TESC, GPR160, NTAN1, UGT2A3, ECI1, SLC16A5, CACNG4, GRB7, OSBP2, HSDL2, SST, NDRG4, VGF, IVD, IGF2, SLC14A1, TRIOBP, AMIGO2, MEGF6, CTSE, ABLIM1, KRT8, TSPYL5, CYP4F8, CKB, ADD3, ERBB3, PDXDC1, UFC1, KRT13, PSENEN, GPAM, SLC44A4, LIPH, SBK1, CD55, SEMA4A, TF, VWA1, SGSM2, B4GALT4, PTK6, POGZ, TC2N, SERF2, MFSD2A, THEM6, SCUBE2, PVALB, SLC4A11, SPINT1, ADAM10, PROM1, ID1, ZMIZ1, KLF3, REEP6, CHPT1, DDR1, ZNF219, PCGF2, MAPK13, TRNP1, RHOU, SIRAL2, ZBTB7B, PAQR7, FOXJ1, TAC3, HID1, DHRS2, TRIM24, GOLGA8B, MS4A15, BTBD16, LY6K, GPT2, LRP5, MYLIP, NADSYN1, CROT, RNF43, GALE, RNF128, ABHD17C, LPCAT4, SRD5A3, TBX2, MTMR3, FZD5, ERMP1, PTN, UGT1A1, RGS5, ABHD14B, KDM6B, REX1BD, CYP2J2, HAS3, TM7SF2, MBD6, CEACAM5, TMEM79, TACSTD2, MAOA, ST3GAL1, SLC19A2, PRAME, HIP1R, PRSS22, FUCA1, GSTM2, CYP4F22, MACROH2A2, PBXIP1, CYP4F3, PCBD1, KRT80, ABCC3, LRP11, TGFBR3, LRBA, KRT19, ZNF83, NYNRIN, SLC1A6, SH2B1, ABHD11, TRIT1, ACSF2, SCAP, CCNL2, ACP6, FZD4, CCDC14, ARRDC1, IRAK2, SPRR1A, PAQR8, SYT8, NELFA, VSIG10, KDM5D, FAM25A, TEAD3, CD24, CD46, AZGP1, NT5C2, IL1RN, EPS8L2, WSB1, CLDN3, EPCAM, ALKBH7, SLC11A2, BCAS1, MCCC2, S100A6, QSOX1, CAMK2N1, ADGRG6, PLA2G2F, ZNF440, CTSS, ST3GAL4, IKZF2, TACC1, SLC39A6, FNBP1L, EPPK1, ZSCAN18, AGPAT2, DTX4, ABHD2, SLC50A1, ONECUT2, TRAK1, HOXB3, VSIG2, UPK1B, TRPM4, DUOX1, PLXNB1, SORD, CCNG2, TMPRSS4, SPIRE2, FRY, PTPRU, MYCL, CDR2L, MLPH, MDK, MISP, NOL4L, ATP9A, ST14, GOLGA8A, EHF, CRAT, CHD6, ARHGEF19, RPS6, ZNF692, COX6C, PCMTD1, LRATD2, PIM1, UNC93B1, SLC38A1, PAK4, NPAS2, GSTA1, NKTR, VEGFA, TH, ZNF266, TBX3, DBNDD1, SLC39A2, MID1, FARP1, ZNF117, ZDHHC3, HS6ST1, RBL2, WDR6, HES6, PBX1, S100A4, FAM156A, FAM3D, FOXA1, GALNT7, TRAPPC5, PNISR, CACNB3, TUG1, METTL26, VGLL1, ATP6V0E2, ARHGAP27, TP53, MATN2, KIAA1217, CRABP2, FAM193B, CMTM7, TMEM64, DUSP4, SCAND1, VHL, ETV6, CDK5RAP3, SLC35E2B, SEMA3B, TMC6, PNCK, TFCP2L1, LYPLA1, MGAT1, SHISA5, EML2, KRTCAP3, ACADVL, NR2F6, PDK4, ZNF664, LDAF1, PRDX2, TTR, DNAJA4, GABBR2, RALBP1, AKR1C1, PEX13, SLC44A3, CHD3, INSM1, ZNF432, INA, COMT, MTUS1, DLK1, ASCL1, BHMT, GLTP, CORO1B, SYNGR1, GSTM3, RAB11A, PNKD, ZNF44, CKMT1B, COX5B, FDFT1, GTF2I, NTN4, CDC50B, PRR15L, CGN, FLRT3, PPFIBP2, ZNF626, NIPAL4, TIA1, SYTL1, RPL29, GGT6, CXADR, LRP3, TST, NHSL3, FRAS1, LIMCH1, ENGASE, RAI1, SGPL1, STX3, TSPAN6, PADI3, DCXR, UPK2, ELF5, SUMF1, MPC2, OBSCN, DLG3, CHGA, KCNN4, C2CD2, TUSC3, FOXQ1, HADH, CCNG1, LIMD1, BICDL2, ITSN2, NPDC1, STS, SHROOM1, FAM174B, PLXNB2, NFAT5, CLEC18A, SEMA7A, CEL, PCK2, SPINT2, PLEKHF1, RHPN1, GSTT1, UBL3, KCNG1, FAM13A, TMED3, SELL, TJP2, KIF13B, TNFRSF21, GPC3, SEMA5A, TMA7, CBLC, MAL, VGLL3, TOP2B, MRPS25, NEDD9, RPS28, ABCC5, PCP4L1, SLC23A2, INAVA, CPLX2, TRIM2, HOPX, TCN1, ORMDL3, BCAT2, SIPA1L3, NNAT, PADI1, SEMA6A, CEMIP2, STEAP3, TMEM94, BRWD1, LSR, CTSH, BMP7, ASAH1, TMEM47, BEX4, REN, ATP8B1, TNFRSF14, LUC7L, FDXR, VAV3, KLK2, SDK1, HSD17B4, SLC30A2, EPHX3, ARHGDIB, LY75, TSPAN13, PTPRS, TBC1D3B, ELMO3, RABEP2, CDK10, SLC25A29, ELOVL1, TMEM134, MMP15, RBPMS, DUSP2, JUND, ATP2C2, CARD11, BPIFB1, LDHB, AFTPH, ZNF358, UBALD2, TINCR, CHKA, EYA2, CEACAM1, KMT2E, ZNF750, DOCK8, TNNI2, TMEM45B, WWC1, KLHDC7A, SYT7, NQO1, NIPSNAP1, ESRP1, AGR2, PHF12, BLOC1S1, IGFBP2, PLS1, GATA3, DGAT2, ERLIN2, CIRBP, SLC44A2, CGREF1, DHCR24, CXXC1, CMYA5, CAMK2G, NR2C2, MGST2, EFS, TNFAIP2, PLCXD1, FGFR3, DPM3, TAF1C, FAM107B, ACSL5, VILL, SPPL2B, FABP7, DIPK2A, MAST4, IRAG2, DHRS13, SLC38A4, UPK3BL1, CRISP3, RARRES1, BPIFA1, SREBF1, SCIN, ARL6IP1, MTMR4, IGFBP3, FOXP1, CYP4B1, GGA1, POU5F1, EPHA1, PABPC3, MTCL1, COBLL1, ANKS1A, HNMT, IDH1, FOXO4, EVPL, ZNF395, MMP19, ACSL1, AQP3, ARHGEF10L, MTRES1, EPN3, CEBPA, IFT140, ABLIM3, SOX4, KLHL24, MCF2L, DOP1B, TMEM205, HS3ST1, TMEM254, UGT1A8, LPIN3, HEBP2, ABAT, JMJD7-PLA2G4B, TMEM184A, SCMH1, EPHA4, PIGU, NOP53, MBOAT7, ARFGEF1, ERN2, STEAP2, STXBP2, EP300, SORL1, STBD1, STARD10, PSCA, DHRS3, ARSD, FCGBP, CCDC12, PODXL2, DYRK1B, CYB561, RGL2, FAM234B, SLC39A11, PLPP5, USP31, PLEKHH1, METAP1, HPGD, PPP1R16A, FXYD3, ZFHX3, BHLHE41, CC2D1A, DDAH1, SNRPN, SCCPDH, IGFL1, SPINK1, PCMTD2, RHPN2, PROM2, CYP4F11, VTCN1, CD2AP, PCDH1, MACC1, ABCA3, TLE2, BCL6, CYFIP2, RPS19BP1, GDE1, SLIT3, STAT6, AIF1L, UPK3A, ANKRD10, CYTH2, AGAP3, C19orf33, HSD17B1, ITGB8, GALM, LYPD6B, ABHD12, FCRLB, MANSC1, AP1B1, NAPRT, DYNLT3, CYSTM1, PATZ1, CLSTN3, CLDN4, MYO6, BMP3, TRAF4, CMTM4, IRF2BPL, TCEA3, FBP1, EPOP, TNRC6A, RAB11FIP1, MGAT4A, TET3, SNX31, TTLL3, CLK1, TSPAN14, PFKL, SPNS2, CADM4, DGAT1, TINAGL1, F5, ALDH1A2, PTK2, GPRC5C, CLCN3, MPST, GPX2, SRSF5, MMRN2, BNIPL, MUC2, HACL2, PNPLA2, SLC7A2, ZBTB7C, SLC25A23, MPZL2, PABPC1, CDC42EP5, DBI, CAPN5, TRIM8, PDE10A, KANK1, BID, UGT1A6, NUP210, RBM6, CRACR2B, C1orf116, ECH1, OVOL1, COP1, USP21, NCCRP1, PLCD1, FAM162A, ATG16L2, ARHGAP32, RERE, TEX264, ALB, PABPC1L, PIK3IP1, DDX3Y, CCR7, MGST1, GSTM1, BAMBI, INSR, TFF1, MACROD2, ADIRF, ID4, CSTB, FXYD4, MID1IP1, PCGF3, PLPP2, OAS1, RPS4Y1, GCLC, ETV4, PTPRR, ZNF436, DECR1, ACY1, SH3BGRL2, CYB5A, KCNJ15, ZNF737, SH3GLB2, TBX1, RBP4, UQCR10, NR2F2, OLFM4, ALDH3B2, RPL14, TMEM129, PALM3, ITIH5, PNRC2, NPEPL1, GIPC1, RAP1GAP, ECHS1, KIT, NPIPB3, MYO5B, OBSL1, SORBS2, DEGS2, SDC1, MAP3K5, MYBPC1, TTC9, SCNN1A, PPDPF, ARAP3, TMEM40, MCCC1, SATB1, CDH1, ATP1B1, AP1M2, PLEKHG6, BAG1, HEY1, EPS8, DAP, TMEM54, PHLDB3, CYP1A1, UCP2, CAMSAP3, SOX13, SH3BP1, SMAD3, CAPNS2, SPATA20, SPTSSB, APOD, BPGM, QPCT, LAD1, NFIA, PILRB, KRT18, LLGL2, MRPS26, CXCL17, ATOH8, CCDC9B, ST3GAL5, CD9, TTC3, SH3YL1, EPS8L1, ERBB2, FUT3, PLLP, EPB41, MIEN1, RNF44, NT5DC2, AKR1C3, POGK, ALDH1L1, SSH3, KIFC2, LPAR2, HDAC11, MECOM, KRT20, PPARG, ISYNA1, AKR1C2, ID2, ID3, DGKA, RPL34, SEMA3C, MEX3A, LDB1, BTG2, MAFF, PLBD1, ALAS1, UPK1A, GPD1L, OSR1, LENG8, KLK3, GPR15LG, GNL3, DNMBP, TBC1D1, RHOV, GC, GRHL3, RAB25, PCYT2, TSTD1, DENND4C, ANXA11, TMBIM1, PRKCD, SCNN1B, PLIN4, RALGAPA2, GPR87, TUFT1, HSD17B11, ARHGAP23, ADGRG1, ESRP2, RAB15, TNNT3, APOL1, LRATD1, MAL2, LTO1, SLC43A2, PIGR, KIF1A, UGT2B15, TRIM31, PHYH, ACSS1, HIC2, UGT1A10, HOXB6, KISS1, PLAT, MS4A8, CEACAM7, CLDN6, ICA1, CAPS, PIR, SP6, PLCD3, ACOX3, MMP28, PLPP1, BBLN, DAPK1, GRHL2, AIG1, TPCN1, GATA2, UPK3B, ALDH5A1, ARGLU1, CBFA2T2, SDCBP2, IRF5, TMT1A, NDRG2, CREB3L2, KLF5, MTSS2, TNK2, PPL, PRXL2A, PEBP1, LRG1, PRXL2B, ENTPD3, MVK, NDUFAF3, COMMD7, NME3, FRS2, YPEL3, TMPRSS2, RAB3IP, ELOVL6, ASCC2, EMP2, B3GALNT1, RGS16, GATM, RPL28, CLIC6, BMP2, NME4, OSBPL2, PTPRF, RGL3, ZNF331, UNC13B, WNK2, GSDMB, AFF1, G6PC3, LGALS4, ANXA10, KRT7, SULT1A3, SEMA3F, TRMT2A, AKAP1, SPSB3, ZNF217, TMC4, CRH, SERINC2, NEDD4L, ABRACL, SLC37A1, FAM3B, MARCKSL1, FGFR2, TMEM97, PDCD4, ITM2C, PSORS1C2, OGT, CRTAC1, EDARADD, KRT23, TMEM63A, SLC25A10, PPP1R1B, SLC9A1, PLEKHA6, MUC20, DUOX2, PPM1H, KCNQ1, DNM2, AIFM3, MAP7, AKAP17A, TP53INP1, TOX3, SGSM3, HP, APOA2, GALNT1, NDUFA3, TSPAN15, ADCY6, UBA7, ACAP3, ZMYND8, RTL10, SCRN2, WFDC2, SLC9A2, SLC61A1, RXRA, CYP3A5, ELF3, SACK1H, PLPP3, FYCO1, TBC1D9, RARG, SLC20A1, POF1B, NSG1, PKP3, ACAA1, SULT1E1, SC5D, CRYBG2, PARM1, RNASET2, ASS1, APOBEC3G, CLCA4, OXR1, WDR72, ZNF385A, EPB41L1, PKIA, COX6B1, TXNIP, SNCG, ANXA9, EEF1A2, AMACR, LUC7L3, CHP2, MFAP3L, MYH7B, INPP4A, GDPD3, FBXO27, SLC6A8, NPTXR, TSPAN8, AHR, IGSF9, RHOBTB2, NECTIN4, GRHL1, RBM47, GDF15, SPRR3, ZNF320, MYH14, TPD52, FGD5, ERP27, ALS2CL, ACER2, RAPGEFL1, GSTM4, CLDN7, AMOT, RBM5, ZNF761, ITGB6, TMEM51, FASN, CISD3, PLA2G2A, COL2A1, PAFAH1B3, RASSF7, MFSD6, SLC52A3, ANKRD13D, FLOT2, HEXIM1, S100P, CYP4F12, HES1, KHDC4, ADH1C, DUOXA2, REPIN1, FAM219B, WNT7B, LPCAT1, ZMYM2, ACOX1, RASSF2, AP1G2, COL9A2, RPL9, TCAP, IP6K2, ITLN1, CPTP, RPL32, SH3BP5, CDH23, KAT2A, MSMB, CYP1A2, SDC4, SUOX, HSD17B2, CLN3, SRPX2, SPOCD1, FOXI1, TLE5, TSPAN1, TANC2, PWWP2B, LPCAT3, FBLN1, APOL4, PCBP4, HILPDA, SRC, PLEKHH3, PM20D1, MDM2, DENND2D, DUSP16, GALNT12, CORO2A, SLC2A10, EPHB6, H3-3A, TIAM1, PARP4, MAPK8IP3, PRSS1, FGD3, SUCO, TJP3, ANKRD50, RHOQ, PPP1R3C, STAP2, SLC39A4, CAB39L, PTPRM, ATP5ME, UQCRQ, TOB1, SPOCK3, NISCH, ECHDC2, WFS1, SCNN1G, TMEM219, FREM2, B4GALNT4

Column: 42003_2020_1491_MOESM6_ESM.xlsx-TCGA_42genes-Unnamed_0; 42003_2020_1491_MOESM6_ESM.xlsx-IMvigor210_42genes-Unnamed_0; 42003_2020_1491_MOESM8_ESM.xlsx-6Retrospective_data-Symbol; 42003_2020_1491_MOESM8_ESM.xlsx-2Prospective_data-Symbol
Caption: Supplementary Data 3
Genes (42): TGM1, KRT16, ERBB2, GATA3, FOXA1, FABP4, PI3, UPK2, KRT17, GPX2, ERBB3, EGFR, CDH3, KRT7, FGFR3, THY1, KRT18, UPK3B, KRT19, KRT15, SNX31, PPARG, ITGA6, KRT6C, KRT6A, COL17A1, JAK2, UPK1B, TP63, STAT3, KRT8, CD44, KRT1, KRT20, CD24, DSC3, KRT5, CYP2J2, UPK1A, UPK3A, KRT6B, KRT14

Column: 42003_2020_1491_MOESM9_ESM.xlsx-Up-regulated_pathways_in_iBasal-Symbol
Caption: Supplementary Data 6
Genes (211): IL5, STAT1, HDAC1, SYK, RAC1, ABL1, PRKAR2A, IL22RA1, BLVRA, CXCR3, KNG1, TGFB1, CD34, CCR3, CAMK4, CAMK2B, VAV1, TYK2, ADCY1, EPO, GNB1, GNAS, C6, MAPK14, CCND2, CD33, CCR5, HMOX1, CD5, PTK2B, VCAM1, CD40LG, CXCR4, JUN, CDKN2B, CREBBP, LCK, CDK2, CCL4, PRKAR1A, CAMK2A, ITGB1, CD86, ARFIP2, CCNH, PDGFA, STAT5B, IL18R1, PDGFRA, STAT5A, TGFB3, LTA, MYL2, IFNGR1, E2F1, IL12RB2, JAK2, CDK6, PIK3R1, CDKN1A, KLRD1, STAT3, KLRC4, LAT, CCNE1, IL4, TGFB2, GNGT1, SKP2, RB1, STAT2, RBL1, BLVRB, C7, CAMK2D, ATM, IL3, CDC25A, ATR, TLR9, IL12A, IL12RB1, PPP1R12B, CCR2, KLRC3, CD3G, FLT3, MAPK13, CD7, CD80, ITK, IGF1, STAT6, TLR2, CD28, IL1A, CFL1, HLA-DRB1, PLD1, CDKN2A, KLRC2, PTPN6, CDK5, CAMK2G, CCR1, IL10RA, SELP, JAK1, CD2, ITGB2, CDKN1B, ICOS, SMAD3, PTPRC, MAP2K6, PAK1, ETV5, IL15, RPS6KB1, RALBP1, IFNG, PRKACG, MAPK3, IL22, IL10RB, B2M, MAPK8, NOS2, ITGAL, IFNA1, CTLA4, CSK, PRKAR1B, JAK3, KITLG, IFNGR2, CD3D, ITGA4, HLA-DRA, MYLK, CXCL8, IL17A, KLRC1, NCF2, IL6, GSK3B, CD3E, IL22RA2, SELPLG, TP53, LIMK1, TLR4, CDKN2D, IL9, IL12B, PTPN11, ICAM1, CDKN2C, CCNB1, IL13, CSF3, IL18, CCND1, PIK3CG, TLR7, CD8A, CCR4, CD247, CCNA1, CCND3, IL16, MAP3K1, PRKACB, IL2, CDK7, WASF1, CCL3, CD40, IL10, CD4, CSF2, TRIO, DHFR, TFDP1, CCR7, CD58, CHN1, CDK4, HLA-A, C5, ITGAX, ICOSLG, SMAD4, CSF1, IL4R, IL7, PIK3CA, MAP2K1, PRKAR2B, ZAP70, IL11, STAT4, IFNB1, SOCS3, IL2RA, TNF, CDK5R1, ANPEP, GRB2, CDK1, C3
